Paper: PMC9391099
Gene lists read by software from the paper's tables and supplementary files (Rummagene). Names were converted to human gene symbols, whatever the organism studied; row order is not kept.

Column: ECAM2022-5507472.nxml--Target
Caption: dock to seven core target genes in turn and their docking energies were calculated (**Table 3**)  Docking energiesIL-6TNFPPARγAKT1CASP3NOS3JUN
Genes (7): NOS3 PPARA IL6 AKT1 JUN CASP3 TNF
